Paper: PMC12071383
Gene lists read by software from the paper's tables and supplementary files (Rummagene). Names were converted to human gene symbols, whatever the organism studied; row order is not kept.

Column: ijms-26-04072.nxml-Table_2-Gene_a
Genes (5): HOGA1, QDPR, SOD1, PAFAH1B1, TPK1
